Paper: PMC5761685
Gene lists read by software from the paper's tables and supplementary files (Rummagene). Names were converted to human gene symbols, whatever the organism studied; row order is not kept.

Column: v1.xml-Table_1-Human_gene
Genes (25): AR ATM BRCA1 BRCA2 CDKN2A CTNNB1 DICER1 DNMT3A ESR1 FGFR3 H3-3A H3-3B KIT MLH1 PPM1D PRKACA PTCH1 RB1 RET SMAD4 STAT3 STK11 TSHR VHL WT1

Column: v1.xml-Table_2-Gene
Genes (10): ATM ERCC1 LIG4 MLH1 MLH3 MSH5 PMS2 RAG1 XPA XRCC1
